Source: Rummagene, which extracts columns of genes from supplementary tables. Genes are given as human symbols even where the study used another organism, and not in the table's order.

Genes (29): PLD3 ATXN1 HMOX2 PLAT NR3C1 APBB2 APP GSTO2 FLOT1 CECR2 POU2F1 OPTN SCARB1 SNCA CAMK2G PICALM APBB1 MEF2A KCNMA1 TRPC4AP NUMB MAGI2 YWHAZ SH3PXD2A TNFRSF1A BIN1 ANK3 CAST FERMT2
Column: inj-2244258-129-suppl3.xlsx-Sheet1-Gene
Caption: 44 ES events (44% of the total set) observed from frontal and temporal regions (**Supplementary Table 3**)  Supplementary Table 3.Significant cis-sQTLs associated with exon skipping events identified from frontal and temporal lobes transcripts. sQTLs, splicing quantitative trait loci

Genes (7): FDPS ABCA7 PPP2R2B CDK5 CLU TNFRSF1A RTN3
Column: inj-2244258-129-suppl1.xlsx-Frontal-specific_BR_re-Gene
Caption: frontal lobe, and 41 and 50 ES events in the temporal lobe (Fig. 2A, **Supplementary Table 1**)  Supplementary Table 1.Brain region-dependent exon skipping associated with Braak and PM in Alzheimer disease

Genes (18): OPTN APBB1 MEF2C HIF1A CAST FERMT2 VLDLR TRPC4AP LRP8 CECR2 SH3PXD2A YWHAZ BIN1 MAGI2 CAMK2G ANK3 MEF2A ATXN1
Column: inj-2244258-129-suppl1.xlsx-Temporal-specific_BR_re-Gene

Genes (13): RELN CAMK2G TLR4 ADCYAP1R1 APP PICALM LRP8 KCNMA1 FLOT1 PRUNE2 SH3PXD2A ANK3 CAST
Column: inj-2244258-129-suppl1.xlsx-Overlap_BR_re-Gene

Genes (25): PRUNE2 POU2F1 TRPC4AP MAGI2 SNCA MEF2A ANK3 RELN SCARB1 PLD3 MEF2C HTR2A CAMK2G CAST SH3PXD2A APP NR3C1 HMOX2 APBB2 RGS4 APBB1 GSTO2 SEC24C NUMB BIN1
Column: inj-2244258-129-suppl1.xlsx-Temporal-specific_PM_re-Gene

Genes (5): ABCA2 PICALM PLAT KCNMA1 ADCYAP1R1
Column: inj-2244258-129-suppl1.xlsx-Overlap_PM_re-Gene

Paper: PMC9767683
